Paper: PMC11751325
Gene lists read by software from the paper's tables and supplementary files (Rummagene). Names were converted to human gene symbols, whatever the organism studied; row order is not kept.

Column: 41598_2025_86867_MOESM1_ESM.docx-1-Gene_name
Genes (8): TCEAL1 PLK3 GDF15 KIF20B SOCS1 GAPDH TIE1 RAB7B
